Paper: PMC9340954
Source: Rummagene, which extracts columns of genes from supplementary tables. Genes are given as human symbols even where the study used another organism, and not in the table's order.

Column: sj-xlsx-1-imr-10.1177_03000605221113911.xlsx-GPCRTargets-GPCR_gene_symbol
Caption: sj-xlsx-1-imr-10.1177_03000605221113911 - Supplemental material for GPCR genes as a predictor of glioma severity and clinical outcome  Click here for additional data file
Genes (393): CX3CR1, TAS2R10, GPR12, CELSR2, FZD10, HTR2A, GPR101, ADGRE1, AGTR1, GRM3, OPRK1, CXCR5, TAS2R13, HCAR2, CHRM3, GRM1, DRD3, C5AR1, RXFP3, GABBR1, HRH1, ADGRG6, PTGER4, LPAR2, AVPR1B, RHO, EDNRA, GPR146, MRGPRX3, GPR62, KISS1R, GPR35, CYSLTR1, OPN5, GPR183, OPN1LW, GPR4, GPR152, ADGRA1, MRGPRX1, HCRTR2, GPRC6A, ACKR1, ADRA1D, GPR37L1, GPR27, LTB4R2, DRD2, GPR34, HCAR1, FZD2, TAAR2, NPBWR1, CRHR1, GPR20, TAS2R5, NPY1R, C5AR2, CCR5, ADGRG7, GPER1, S1PR4, GPR153, ADGRG2, CCKAR, CMKLR1, RXFP1, TAS2R46, GPR143, C3AR1, GPR32, HTR4, BRS3, ADGRL4, RXFP4, P2RY12, FSHR, CXCR2, TAS2R14, ADGRG1, LHCGR, CCR4, NPBWR2, ADGRB1, LTB4R, ADGRF3, FZD3, GPR52, CCR9, CALCRL, AVPR1A, GPR87, GPR45, VIPR1, TAS2R41, CNR2, LGR5, GPR119, FZD4, MTNR1B, SUCNR1, P2RY4, ADRA2A, TAS1R2, GPR107, ADGRF5, ADGRG5, GPR21, HTR1D, FPR2, OPRD1, ADGRF4, APLNR, TAS2R45, FFAR2, TAS2R31, GRM6, TAS2R16, HRH2, LGR4, ADGRB3, ADGRA2, P2RY14, F2RL3, TAS2R20, P2RY11, CRHR2, GPR25, DRD4, CCRL2, LPAR3, GPR50, NTSR2, GPR137, TAAR1, S1PR1, GPR150, FFAR1, NPSR1, CCR3, S1PR2, CASR, OPRM1, GPR42, TAS2R30, TAAR6, MRGPRG, F2RL1, GALR2, TAS1R3, GPR139, HCRTR1, FPR3, PTAFR, GPR39, TAS2R43, AVPR2, LGR6, TAS2R3, ACKR5, ADORA3, TAS2R19, GPR63, TAS2R9, ADGRL3, MRGPRE, GIPR, TAS1R1, GPR88, EDNRB, CALCR, CXCR6, ADORA1, ADCYAP1R1, ADRB1, SMO, PRLHR, NPY4R, CHRM5, ACKR2, RXFP2, GPR78, PTGDR, GPR173, MCHR2, GPR174, GPRC5D, P2RY13, HRH4, GABBR2, GPR17, FFAR4, OPN4, HTR1B, ACKR3, GPRC5B, S1PR5, GPR22, FZD5, P2RY1, GALR1, CHRM4, PROKR2, GPR176, NPY5R, P2RY8, FZD8, TAS2R39, GPR179, PTGER3, OXTR, GPR142, GPR161, ADGRV1, GPR61, NMBR, CCR2, GPR85, CCR6, ADGRD2, TAAR5, OPN1SW, XCR1, CMKLR2, F2RL2, CCR8, HTR1F, ADRB3, GPR156, ADGRE5, VIPR2, GRM8, MRGPRX2, CHRM2, GPR19, MRGPRX4, TAS2R1, FPR1, NMUR1, TAS2R40, PTGER2, GPR33, GRPR, PTGIR, GCGR, P2RY2, SSTR3, GPR141, GPR6, GRM4, OPN1MW, ADGRL2, BDKRB1, TAS2R38, GRM2, CXCR4, LPAR4, PTH2R, NPFFR2, MC1R, GPR75, HCAR3, ADGRA3, SSTR2, TRHR, MC5R, HRH3, HTR6, TACR1, GPR65, MAS1L, CHRM1, MLNR, GPR55, TAS2R4, SSTR1, CELSR1, GPR171, FFAR3, GPR148, GNRHR, NPY2R, MTNR1A, F2R, PTGDR2, P2RY10, GPR83, GPR158, GPR82, CCKBR, DRD1, GPR68, MRGPRD, TACR2, ADGRL1, ADGRB2, GHSR, ADORA2B, DRD5, TAS2R8, GALR3, GPRC5A, GPR31, GRM7, GPRC5C, BDKRB2, TAS2R60, ADRA1A, TAS2R42, OPRL1, LPAR1, ADGRG3, GPR15, MC2R, NMUR2, GPR162, CCR1, NTSR1, MCHR1, GPR151, NPFFR1, HTR7, UTS2R, GPR37, TPRA1, CNR1, GLP1R, GRM5, GPR84, LPAR6, HTR1A, HTR2C, AGTR2, ADRA2B, MC4R, TSHR, ADRB2, CELSR3, TAAR8, FZD9, TACR3, GPR135, GPR157, MAS1, TAS2R7, FZD1, PROKR1, CCR10, GHRHR, PTH1R, GPR160, CXCR1, CYSLTR2, ADRA1B, MC3R, GPR3, ADRA2C, PTGER1, OXER1, CXCR3, OPN3, S1PR3, P2RY6, OXGR1, MRGPRF, LPAR5, GPR26, QRFPR, ADGRE3, ADGRD1, ADGRF1, ADORA2A, GPBAR1, TAAR9, HTR1E, SCTR, CCR7, ADGRG4, ADGRE2, GPR18, FZD6, TBXA2R, GPR132, HTR5A, GPR149, PTGFR, HTR2B, SSTR5, TAS2R50, SSTR4, GLP2R, FZD7, ACKR4
